Paper: PMC7898721 (part 3 of 4)
Source: Rummagene, which extracts columns of genes from supplementary tables. Genes are given as human symbols even where the study used another organism, and not in the table's order.

Column: STEM-39-156-s018.xlsx-Supplementary_Table_6-Unnamed_5
Genes (1360): A2M, A3GALT2, AAK1, AAR2, ABCC12, ABCF1, ABCF2, ABHD17B, ABI1, ABRACL, ABRAXAS1, ABTB3, ACACA, ACADVL, ACBD7, ACOT1, ACOT12, ACOT2, ACP3, ACSL6, ACTL6A, ACTR1A, ACTRT3, ACVR1B, ADAM12, ADAM17, ADAMTS13, ADAMTS14, ADAMTS9, ADAP1, ADGRB1, ADGRF1, ADGRG5, ADH7, ADNP, ADORA1, ADRB3, AGAP6, AGFG1, AGL, AGR2, AHCY, AHDC1, AJUBA, AK2, AK4, AKAP5, AKAP6, AKR1A1, AKR1C2, AKR1E2, ALG10B, ALOXE3, ALS2CL, AMACR, AMY2A, ANG, ANGPTL4, ANKMY1, ANKRA2, ANKRD13D, ANKRD20A1, ANKRD33B, ANKRD39, ANO7, ANTXR1, ANTXR2, ANXA13, AP2S1, AP3B2, AP3D1, AQP3, AR, ARGLU1, ARHGAP10, ARHGAP11A, ARHGAP11B, ARHGAP24, ARHGAP9, ARID4A, ARID4B, ARL4D, ARMCX3, ARPP21, ARRB1, ART1, AS3MT, ASB13, ASCC2, ASCL4, ASF1B, ASGR2, ASNS, ASPDH, ASPH, ASRGL1, ASZ1, ATAD2B, ATG10, ATG9A, ATG9B, ATL1, ATL2, ATOSB, ATP11B, ATP11C, ATP1B4, ATP5ME, ATP5PF, ATP6AP1, ATP6V0B, ATP8B2, ATRN, ATRX, ATXN1, ATXN3L, ATXN7, AURKA, AURKC, B3GALNT1, BACH2, BAG4, BAG5, BAG6, BBIP1, BBS2, BCL2L14, BCLAF1, BDNF, BEND4, BHMT, BHMT2, BICC1, BKGD, BLCAP, BMAL1, BMP2, BMP2K, BMP6, BMPR1A, BNC1, BNC2, BPGM, BRMS1L, BTN2A2, BUB1, BZW1, C10orf53, C11orf24, C19orf12, C1QTNF7, C2, C20orf203, C2CD4B, C7orf25, C9orf72, CACNA1C, CACNA2D1, CACNA2D4, CACNB1, CACNB2, CACNB3, CACNG6, CALCA, CALCB, CALCRL, CALHM4, CALN1, CAMK2G, CAMKK1, CAPN13, CAPN3, CAPN9, CAPNS1, CAPS, CAPSL, CARMIL1, CARMIL2, CAT, CATSPERE, CAV2, CBFA2T2, CBLB, CCDC126, CCDC34, CCDC39, CCDC57, CCDC59, CCDC88C, CCL26, CCM2L, CCNH, CCR2, CCR5, CCT5, CD164L2, CD180, CD200R1L, CD226, CD300C, CD38, CD40, CD5, CD55, CDC16, CDC42SE1, CDC45, CDH15, CDH23, CDKN1A, CDKN2AIP, CDKN2C, CDY1, CEACAM1, CEACAM16, CEBPB, CELA1, CELF5, CEMP1, CENPI, CEP78, CERKL, CES3, CFAP157, CFAP52, CFAP90, CFHR3, CHD2, CHD3, CHI3L1, CHIC1, CHKA, CHRNA1, CHST10, CIAO1, CIDEC, CITED4, CKAP2, CLDN8, CLEC10A, CLEC18A, CLEC2D, CLEC4E, CLINT1, CLIP4, CLTA, CMAS, CMC1, CMTM7, CMTM8, CNEP1R1, CNRIP1, CNTNAP1, COL14A1, COL15A1, COL4A1, COL8A1, COMMD8, COPZ1, COQ10A, COQ10B, COQ9, COTL1, COX18, COX7C, CPOX, CPT1C, CRADD, CREBRF, CRIPTO3, CRISP3, CRISPLD1, CRMP1, CRY1, CRYGA, CSF2RB, CSNK2A1, CSNK2B, CST7, CT45A1, CTBP1, CTDP1, CTXN3, CUL3, CX3CR1, CYFIP2, CYP19A1, CYP20A1, CYP2A13, CYP2A6, CYP4F2, CYP4X1, DAAM2, DAB1, DACT2, DAZL, DBX2, DCHS2, DCLRE1C, DCUN1D2, DDO, DDR2, DDX28, DDX39B, DDX43, DDX53, DEFA1B, DEFB105A, DEFB132, DEFB4A, DENND2A, DGKH, DHPS, DHRS12, DHRS2, DHRS7C, DIAPH3, DIP2C, DIS3L, DISC1, DLGAP2, DLL4, DMD, DNAAF2, DNAAF5, DNAAF9, DNAH6, DNAJA2, DNAJB6, DNAJC14, DNAJC16, DNAJC28, DNAJC3, DNASE2B, DNMT3A, DPM2, DRAXIN, DRC1, DSC2, DSE, DSTN, DTX1, DUSP16, DUSP22, DUSP5, DUT, DYM, DYNLRB1, DYNLRB2, E2F3, ECD, ECSCR, EFCAB10, EFNB1, EFNB3, EFR3B, EFTUD2, EGR1, EIF2A, EIF2S1, EIF3L, ELOC, ELP3, EMC10, EML1, EMX1, EMX2, ENKD1, ENPP7, ENSA, EPHA5, EPHB4, EPS8, EPS8L3, ERBB3, ERGIC3, ERI2, ETDB, ETFB, ETV1, ETV4, EVA1A, EXD3, EXOC4, EXOC7, EYA3, F2R, FABP6, FABP9, FAF2, FAHD1, FAM110D, FAM13A, FAM181A, FAM219A, FAM221A, FAM221B, FAM25A, FAM47B, FARP1, FASTKD4, FBH1, FBXL5, FBXO17, FBXO21, FBXO24, FBXO38, FBXW7, FCF1, FCGR2B, FCGR3B, FDXACB1, FERMT1, FGA, FGF18, FGF6, FGFBP2, FGFBP3, FHIP1A, FHIP2A, FKBP10, FMNL2, FN3KRP, FNBP4, FNDC3B, FOLR1, FOS, FOXC2, FOXH1, FOXR1, FREM2, FRY, FSD1, FTO, FUCA2, FXR1, FXYD2, G0S2, G3BP2, GAB4, GABRB3, GABRP, GADD45A, GAGE12C, GAGE12D, GALE, GALT, GARIN3, GAS2, GATA5, GBP6, GCA, GCFC2, GCG, GDF7, GDPD4, GEMIN8, GFPT1, GFRA1, GGA2, GGA3, GGT1, GGT6, GGTLC2, GH1, GHITM, GHRH, GJB6, GLCCI1, GLCE, GLIS3, GLP1R, GLP2R, GMPPB, GMPR2, GNA12, GNAT2, GNPDA1, GOLGA7, GOLPH3L, GP6, GPBAR1, GPC6, GPNMB, GPR148, GPR150, GPR152, GPR173, GPR183, GPR22, GPR3, GPR63, GPR65, GPR83, GPS2, GPSM3, GPT2, GRAMD2A, GRAP, GRHL3, GRIK2, GRIN2A, GRPR, GRSF1, GRXCR1, GSDMB, GSTM4, GSTT2B, GTF3C4, GTPBP6, GTPBP8, GYPB, H2BC11, H2BC5, H4C11, H4C15, H4C3, HACL2, HAPLN1, HCN2, HDAC4, HECW1, HELZ, HELZ2, HESX1, HEYL, HGSNAT, HHATL, HHLA1, HIKESHI, HINT3, HIPK2, HJV, HK1, HLA-DQA2, HLA-DRB4, HMGA1, HMGB4, HMX1, HNRNPA1L2, HNRNPCL3, HNRNPK, HROB, HSD11B1, HSF4, HSFX1, HSPA13, HSPA1B, HSPB1, HTR2A, HTRA4, HYCC1, ID3, IDH1, IDO2, IDUA, IFITM1, IFITM2, IFNL2, IFT172, IGFBP3, IGSF21, IGSF22, IGSF3, IKZF2, IL17A, IL17RE, IL18BP, IL1RAP, IL21R, IL22RA2, IL2RA, IL33R, ILF3, IMPG1, INS, INTS15, INTS4, IRF5, ITPA, ITPKC, JHY, JRK, KALRN, KANK1, KASH5, KAT6A, KATNAL2, KAZN, KBTBD2, KBTBD4, KCNA7, KCND1, KCND2, KCND3, KCNH7, KCNJ12, KCNJ4, KCNK17, KCNK2, KCNK4, KCNN3, KCNQ2, KDM2A, KDM4B, KIF21B, KIF23, KIFBP, KLHDC7A, KLHL7, KLK10, KMT2B, KMT2C, KPTN, KRAS, KRT15, KRT16, KRT25, KRT3, KRT39, KRT82, KRTAP10-7, KRTAP17-1, KRTAP22-2, KRTAP4-9, KRTAP9-4, KTN1, KYAT1, LAGE3, LAMC3, LAMTOR3, LANCL1, LCOR, LDB3, LEMD3, LEO1, LEPR, LGALS9C, LHFPL6, LHX1, LHX4, LHX8, LIG3, LIM2, LIMS1, LIN7C, LMF2, LMO3, LOC728743, LONP1, LONP2, LOXHD1, LPAR5, LPO, LRCH1, LRCOL1, LRFN1, LRFN3, LRPAP1, LRR1, LRRC19, LRRC2, LRRTM4, LRSAM1, LRTOMT, LSR, LTAP1, LUC7L, LUZP4, LVRN, LY6G6D, LYPD4, LYRM2, LYSMD2, MACC1, MACROH2A1, MAFK, MAGEA6, MAGEB4, MAGEC3, MAP2K3, MAP4K2, MAP6, MAPK1, MAPK10, MAPK6, MAPK7, MAPK8, MAPKAP1, MAPKAPK2, MAPT, MARS2, MAZ, MBD3L1, MBD5, MBNL2, MBOAT7, MBP, MBTD1, MC2R, MCCC2, MDH1B, MDM2, MDM4, ME3, MECOM, MELK, METTL27, MFSD2B, MGAT5, MIA, MICAL2, MIIP, MIMS1, MLC1, MLN, MMADHC, MMP7, MNAT1, MOCS1, MON1A, MORN1, MOS, MPIG6B, MPL, MRE11, MRGPRD, MRGPRX2, MROH9, MRPL19, MRPL3, MRPL4, MRPL42, MRPL49, MSL2, MSR1, MTCH2, MTHFSD, MTMR8, MTSS2, MTTP, MTURN, MTUS1, MUC5B, MUC6, MVB12B, MVK, MXRA7, MYBBP1A, MYDGF, MYO3B, MYOM1, MZB1, N4BP3, NAA10, NAA16, NAAA, NACA2, NACAD, NAP1L2, NAT16, NBPF11, NCAPG2, NCBP2, NCOR2, NDUFA10, NDUFA11, NDUFB6, NDUFV3, NEDD4, NEDD8, NEK5, NELFCD, NELL1, NEUROD2, NFATC1, NFYA, NGEF, NIBAN1, NIN, NIPAL1, NKX2-2, NKX3-1, NLN, NLRP9, NMD3, NME5, NMI, NMRAL1, NNAT, NOMO2, NOTCH3, NOTUM, NPC2, NPEPPS, NPRL2, NRG1, NRXN1, NSD1, NSD2, NTAN1, NTNG1, NUCLEOLIN, NUDT21, NUP188, NUP62, NXF2B, NXT1, OPN1MW, OPN1SW, OPN5, OR11H6, OR1S1, OR2F1, OR3A1, OR4C46, OR51F2, OR52M1, OR56A4, OR5AR1, OR5H1, OR5J2, OR5K1, OR6M1, OR6N2, OR9G1, OSBP2, OSBPL5, OTOR, OTUB2, OVOL1, P2RY6, P4HA1, PABPC1L2A, PABPC3, PABPN1, PACSIN2, PACSIN3, PAGR1, PAIP2, PALLD, PAPPA, PAQR4, PARD6A, PARPBP, PARVA, PATE1, PCBP4, PCDH10, PCDHA12, PCDHA4, PCDHB1, PCDHGA4, PCDHGA5, PCDHGA9, PCDHGB4, PCLAF, PCNX4, PCSK5, PDE11A, PDE1A, PDE4B, PDE9A, PDHA2, PDK1, PELI1, PEX6, PFDN5, PGAM2, PGAP3, PGAP6, PGBD2, PGBDF, PHC2, PHF2, PHF23, PHKB, PHPT1, PHYKPL, PI15, PICALM, PIGK, PIK3R1, PILRB, PIP5K1B, PITHD1, PJVK, PKD1L1, PKN1, PLA2G10, PLA2G2F, PLAC8L1, PLB1, PLCD1, PLEKHF2, PLEKHO1, PLP2, PLPP5, PLPPR5, PNPT1, PODXL, POFUT2, POLG, POLH, POLR1C, POLR2M, POLR3A, PON1, POP7, POU2F2, POU5F1, PPIE, PPIL6, PPP1R15B, PPP1R21, PPP1R2B, PPP1R2C, PPP2R3B, PPP3R2, PPWD1, PRAF2, PRAG1, PRAMEF9, PRCP, PRDM10, PRDM15, PRIM2, PRKACA, PRKCB, PRKCZ, PRMT6, PRODH, PROM1, PROX1, PRR15L, PRR20D, PRR23E, PRRG1, PRRT3, PRX, PSMA5, PSMB6, PSMC4, PSME3, PSMG3, PTBP1, PTER, PTF1A, PTGFRN, PTGS1, PTHLH, PTOV1, PTP4A1, PTPN1, PTPN14, PTPN2, PTPN20, PTPN3, PTPRS, PTPRT, PUM1, PUSL1, PXN, PYGO2, QKI, QPCT, RAB27A, RAB29, RAB2B, RABEP2, RABIF, RAC3, RACGAP1, RAD51D, RAI1, RANGRF, RARRES2, RASA4, RASAL2, RASGEF1A, RASGEF1C, RBAK, RBM12, RBPMS, RCAN2, RDH10, RECQL5, REDIC1, RELT, RFPL4B, RFX2, RFX3, RFXANK, RGL2, RGMA, RGPD3, RGPD8, RGS3, RGS9, RHBDF2, RHEB, RHEBL1, RHOBTB1, RHOBTB3, RIBC2, RIC1, RIF1, RMDN3, RNASE4, RNASE6, RND3, RNF4, RO60, ROBO3, RORA, RPGRIP1L, RPL10, RPL13, RPL18, RPL31, RPL8, RPN2, RPRD1A, RPS27L, RPS6, RRM2, RSU1, RTL8A, RTN4, RUFY3, RUNX3, RUVBL1, S100A4, SAA2, SACK1A, SACK1H, SAMSN1, SART1, SCAF11, SCD5, SCNN1B, SCNN1G, SCYL3, SDE2, SDF4, SDK1, SEC61G, SELENOO, SEMA3G, SEMA6B, SERPINA1, SETD7, SETDB1, SFRP4, SGPP1, SGTA, SGTB, SH2B2, SH3BP4, SHARPIN, SIAH1, SIAH3, SIK2, SIX1, SLAMF6, SLC10A3, SLC10A7, SLC12A5, SLC16A10, SLC22A3, SLC22A9, SLC24A4, SLC25A38, SLC25A43, SLC25A45, SLC25A51, SLC27A2, SLC35A1, SLC3A1, SLC40A1, SLC45A4, SLC4A5, SLC4A8, SLC6A17, SLCO4A1, SMARCB1, SMARCC2, SMIM14, SMIM26, SMU1, SNAI2, SNCB, SNRNP40, SNU13, SNX20, SNX24, SORBS1, SOX18, SOX9, SP1, SPANXN4, SPATA25, SPATA31A7, SPATA31D4, SPATA9, SPATC1L, SPATS1, SPATS2, SPCS1, SPDYE1, SPEG, SPHK1, SPIDR, SPOUT1, SPRR2E, SPTLC1, SRCIN1, SRGAP1, SRGAP2, SRSF5, SRSF7, SS18, ST7L, STAG1, STAT3, STX19, STX2, STX7, SUGT1, SULT1C3, SULT1E1, SUMF2, SUPT3H, SUSD3, SUSD5, SWT1, SYBU, SYCP1, SYNGAP1, SYNM, SYT15, TAC1, TACR1, TADA3, TAF1, TAF3, TAGLN2, TALDO1, TANK, TASOR, TBC1D2, TBC1D3B, TBCB, TBCCD1, TBCD, TBL1X, TBL1XR1, TCEA1, TCEA2, TCEAL3, TCF7, TCN1, TCTN1, TCTN3, TDP2, TENT2, TEPSIN, TERF2, TERT, TES, TEX13A, TFAP2A, TFAP2C, TFF3, TFG, TG, TGIF2, TGS1, TH, THADA, TICAM2, TKFC, TLE2, TM4SF19, TMC1, TMCO2, TMEM132C, TMEM135, TMEM14C, TMEM156, TMEM200B, TMEM200C, TMEM208, TMEM240, TMEM244, TMEM248, TMEM259, TMEM64, TMPPE, TMTC3, TMUB2, TNFSF11, TNFSF12, TNRC6B, TOE1, TOMM34, TP53BP1, TPBG, TPGS2, TPR, TPSAB1, TPST2, TPTE2, TPX2, TRAF3IP2, TRAPPC4, TRAPPC9, TRIM10, TRIM16, TRIM37, TRIM4, TRIM40, TRIM46, TRIM52, TRIM56, TRIM73, TRMT2B, TRMT44, TROAP, TRPC5, TRPM3, TSKS, TSNARE1, TSSK6, TTC21A, TTC22, TTC32, TTYH1, TUBGCP2, TULP4, TWIST1, TWIST2, TXNDC2, TYSND1, TYW3, UAP1L1, UBA3, UBB, UBE2E1, UBE2E3, UBE2G2, UBP1, UBR2, UBTD2, UBXN7, UBXN8, UEVLD, UFM1, UGT1A6, UGT1A8, UGT2B28, ULK4, UNC80, UPK3B, UPP1, UQCRH, USP17L30, USP18, USP24, USP31, USP35, USP6NL, VAMP4, VASP, VAV3, VBP1, VCP, VCPKMT, VCX3B, VEGFC, VIPAS39, VN1R4, VNN2, VOPP1, VPS26C, VPS33B, VPS8, VRK1, VSIG10L, VSTM4, VWA3B, VWA5B1, WBP1, WBP11, WBP2, WDFY1, WDR33, WDR38, WDR72, WNK4, WNT10A, XCR1, XRCC3, XRCC5, XRCC6, XYLT1, YDJC, YEATS4, YIPF5, YIPF7, YME1L1, YTHDC1, YTHDF3, YWHAB, YWHAE, ZBTB14, ZC3H11A, ZC3H7A, ZC4H2, ZDHHC4, ZFAND1, ZFR, ZFX, ZFYVE1, ZIC1, ZMYND15, ZNF106, ZNF134, ZNF141, ZNF155, ZNF205, ZNF219, ZNF32, ZNF326, ZNF404, ZNF408, ZNF420, ZNF43, ZNF443, ZNF500, ZNF507, ZNF517, ZNF571, ZNF577, ZNF580, ZNF597, ZNF616, ZNF618, ZNF627, ZNF646, ZNF664, ZNF665, ZNF696, ZNF705A, ZNF721, ZNF775, ZNF778, ZNF804A, ZNF816, ZSCAN5A

Column: STEM-39-156-s018.xlsx-Supplementary_Table_6-Unnamed_6
Genes (742): AAMDC, ABCA7, ABHD2, ABLIM1, ACAA1, ACADVL, ACSL3, ACTB, ACTG1, ACTN1, ACTN4, ADAM9, ADD1, ADGRF5, ADH5, ADI1, ADIRF, ADRB2, AFDN, AGER, AGR3, AGRN, AHNAK, AHR, AK1, AK3, AKAP11, AKAP9, ALCAM, ALDH3A2, ALDH3B1, AMOTL2, ANKRD1, ANKRD11, ANKRD29, ANO6, ANOS1, ANXA11, ANXA2, ANXA3, ANXA4, AP2B1, APBB2, APLP2, APP, AQP1, AQP4, ARAP2, ARHGAP45, ARHGAP5, ARHGDIA, ARHGEF26, ARL2BP, ARL6IP5, ARPP19, ATF3, ATF4, ATL3, ATOH8, ATP11A, ATP13A4, ATP1A1, ATP2B4, ATP5F1E, ATP5ME, ATP5MF, ATP5MK, ATXN2, B3GNT7, BAIAP2, BANF1, BCAM, BCL2L1, BEX3, BLTP1, BLVRB, BMPR2, BRI3, BSG, BTG3, C14orf132, C19orf33, C1orf116, C1orf198, C4BPA, C5orf24, CAB39, CACNA2D2, CADM1, CALM2, CAPN1, CAPN2, CAPNS1, CARHSP1, CAT, CAV1, CAV2, CAVIN1, CAVIN2, CAVIN3, CBR1, CCDC107, CCDC12, CCDC186, CCDC6, CCN1, CCN2, CCND1, CCND3, CCNY, CD151, CD24, CD46, CD47, CD55, CD81, CD9, CDC50A, CDH1, CDKL5, CEACAM6, CELF2, CENATAC, CERS2, CFL2, CFLAR, CGN, CKB, CLDN18, CLDN4, CLDN7, CLIC3, CLIC5, CLPTM1L, CLTB, CLTC, CNN2, CNN3, COBLL1, COL12A1, COL4A1, COL4A2, COL4A3, COL4A4, COL8A1, COPB1, COX17, COX6A1, COX6C, CPEB4, CPM, CPNE3, CRB3, CRIP1, CRIP2, CRK, CRLS1, CSRP1, CST6, CTDSP1, CTNNA1, CTNNBIP1, CTNND1, CTSE, CTTN, CUX1, CXADR, CYB5R3, CYBRD1, CYP4B1, CYSTM1, DAG1, DAPK1, DAPK2, DDAH1, DDIT3, DDX17, DDX5, DENND3, DESI2, DGCR2, DHCR24, DHRS3, DHX15, DLC1, DMKN, DNM2, DPYSL2, DSG2, DST, DSTN, DUOX1, DUOXA1, DUSP1, DUSP3, DYNC1H1, DYNC1I2, DYNC2I2, DYNLRB1, DYNLT1, EDN1, EFEMP1, EFNA1, EGFR, EGLN2, EHD1, EHD2, EID1, EIF4G1, EIF4G2, EIF6, ELF3, ELOVL1, ELOVL5, EMC10, EMP2, ENO1, EPB41L5, EPCAM, EPDR1, EPS8L2, ERBB2, ERBB3, ERGIC1, ETF1, EVA1A, EXPH5, EZR, F11R, F3, FADS3, FAM107B, FAM174B, FARP1, FBXO7, FBXW11, FERMT2, FIS1, FLNA, FLNB, FLRT3, FMO2, FNBP1L, FNDC3B, FOLR1, FOXA2, FSTL1, FSTL3, FXYD3, FZD5, GADD45GIP1, GAS6, GGT1, GGTLC1, GIPC1, GJA1, GLG1, GLS, GNAQ, GNAS, GNB1, GOLGA8A, GOLGA8B, GOLPH3, GPM6A, GPRC5A, GSE1, GSN, GSTP1, GTF2I, H1-10, H1-2, H2AJ, H3-3B, HACD1, HBEGF, HCFC1R1, HDAC7, HEBP1, HIP1, HMGN3, HNRNPK, HOPX, HPCAL1, HSBP1L1, HSD17B6, HSPA5, HSPB1, HSPG2, ICAM1, ID1, ID3, ID4, IDS, IFI27, IFT57, IGFBP7, IL18, IL32, IL6R, ILK, INF2, IQGAP1, IRF2BP2, IRX2, ISG20, IST1, ITFG1, ITGA3, ITGB1, ITGB6, ITPRID2, JADE1, JUN, JUND, JUP, KDSR, KIAA0319L, KLF13, KLF5, KLF6, KLHL24, KMT2C, KPNA3, KRT18, KRT19, KRT7, KRT8, LAMA3, LAMA5, LAMB2, LAMB3, LAMC2, LAMP1, LARP4B, LDLR, LEPROT, LGALS3BP, LIMCH1, LIPH, LLGL2, LMBRD1, LMNA, LMO3, LMO7, LNX2, LPCAT1, LPCAT3, LPIN2, LPP, LRP10, LUC7L3, LY6E, MACC1, MACF1, MAGI1, MAGI3, MAL2, MALL, MAP1LC3A, MAP2, MAP3K2, MAP4, MAPK1, MAPK1IP1L, MARCHF6, MARK3, MBNL1, MEAF6, MEGF9, METRNL, MGLL, MINDY2, MKNK2, MMP24OS, MPRIP, MPZL2, MRFAP1, MRPL14, MRPL33, MS4A15, MSLN, MSN, MT-ND3, MT-ND4L, MTCH1, MUC1, MVP, MYH14, MYH9, MYL12A, MYL12B, MYL6, MYL9, MYO1B, MYO1C, MYO1D, MYO5C, MYO6, MYOF, MYRF, N4BP1, N4BP2L2, NAV2, NAXE, NBEAL2, NCKAP1, NCKAP5, NCOA7, NCOR2, NDNF, NDRG1, NDST1, NDUFB2, NDUFB7, NDUFC1, NEBL, NEDD4L, NEDD8, NEDD9, NEXN, NFAT5, NFATC3, NFE2L1, NFE2L2, NFIB, NFIC, NFIX, NIBAN2, NKTR, NKX2-1, NMT1, NPEPPS, NPNT, NPTN, NT5C, NTM, NUDT14, OCIAD2, OCLN, OGA, OSGIN2, OTUD1, OTULINL, P4HB, PACSIN2, PAFAH1B1, PAM, PAPSS1, PAPSS2, PARD6B, PARP14, PARVA, PAWR, PCBP1, PCYOX1, PDAP1, PDCD6IP, PDLIM2, PDPN, PDXK, PEAK1, PEF1, PEG10, PER1, PERP, PET100, PFKFB3, PGAM1, PGRMC1, PHACTR1, PHACTR2, PHB1, PIAS1, PIN1, PKM, PLAAT4, PLAC8, PLEKHA1, PLEKHJ1, PLLP, PLP2, PLS3, PLXNA1, PLXNB2, PMVK, PNKD, PNPLA2, POLR2L, PON2, PPIA, PPL, PPP1R15A, PPP2CB, PPP2R1A, PPP2R5E, PPP4R1, PRDX1, PRDX5, PRKAR1A, PRKCI, PRKCZ, PRMT2, PROS1, PRR15L, PRSS8, PSMB5, PTGS2, PTMS, PTPN1, PTPRE, PTPRF, PTTG1IP, PURA, PXDC1, QKI, RAB11B, RAB11FIP1, RAB14, RAB1B, RAB21, RAB25, RAB31, RAB32, RAB5B, RAB6A, RABAC1, RAD21, RASSF7, RB1CC1, RBM6, RBMS1, RBMS2, RBMS3, RBPMS, RBX1, RDX, RETREG1, REXO2, RGCC, RHOA, RHOBTB2, RHOBTB3, RHOF, RNASE1, RNF144B, RNF181, RNF19A, RNF213, RNH1, ROR1, RORA, RRAS, RTKN2, RTL8A, RTL8C, RTN3, S100A10, S100A16, S100A4, S100A6, SBDS, SCAI, SCAMP2, SCARB2, SCEL, SCNN1A, SCNN1B, SCOC, SDC1, SEC31A, SEC61A1, SELENBP1, SELENOP, SELENOW, SEMA3B, SEMA5A, SERINC1, SESTD1, SF3B1, SFN, SFTA2, SGCE, SHROOM3, SHTN1, SKIC3, SLC1A1, SLC25A24, SLC25A4, SLC34A2, SLC35A3, SLC38A1, SLC38A2, SLC39A1, SLC39A8, SLC40A1, SLC44A1, SLC44A2, SLC75A1, SLK, SNAP23, SNRPC, SNX14, SNX24, SOD1, SON, SORT1, SOX4, SPATS2L, SPINT1, SPINT2, SPOCK2, SPOP, SPRED1, SPRING1, SPRYD7, SPTAN1, SPTBN1, SPTSSA, SREBF2, SRSF11, ST3GAL5, STARD7, STK17A, STK24, STOM, STT3B, STX3, STX7, SULT1A1, SUN1, SUN2, SUSD2, SYNE1, SYNE2, SYNGR2, SYNPO, SYPL1, TACC1, TACC2, TACSTD2, TAGLN, TAGLN2, TANC1, TAPBP, TAX1BP3, TBC1D2, TBL1XR1, TCEAL9, TEAD1, TES, TGFBR2, THOC2, TIMM8B, TIMP2, TIMP3, TJP1, TJP2, TLE5, TM4SF1, TM9SF2, TMBIM1, TMBIM6, TMED7, TMEM109, TMEM123, TMEM125, TMEM141, TMEM160, TMEM245, TMEM43, TMEM59, TMEM63B, TMEM98, TMOD3, TMPRSS2, TMT1A, TNFRSF12A, TNNC1, TNS1, TOR1AIP2, TP53I3, TRAM1, TRAPPC1, TSPAN12, TSPAN13, TSPAN3, TSPAN4, TSPYL1, TSTD1, TUBA1A, TUBB4B, TUBB6, TUG1, TXNDC11, UBA1, UBC, UBE2H, UBL3, UBL5, UBQLN1, UBTD1, UGP2, UNC13B, UNC13D, UQCC5, USP22, UTRN, UXS1, VAMP2, VAMP8, VCL, VCP, VEGFA, VEPH1, VEZF1, VEZT, VKORC1, VKORC1L1, VPS13C, VPS37B, VSIG2, VSIR, WBP2, WFDC2, WFS1, WNK1, WSB1, WTIP, WWC2, XPO1, XRCC6, YAP1, YPEL3, YWHAH, YWHAZ, ZBTB38, ZC3H11A, ZDHHC12, ZDHHC7, ZFHX3, ZFP36L1
